Paper: PMC9806849
Gene lists read by software from the paper's tables and supplementary files (Rummagene). Names were converted to human gene symbols, whatever the organism studied; row order is not kept.

Column: Table_5.XLSX-yellow_module-Table_s5_Central_genes_within_the_yellow_module
Caption: and |log (FC)|> 1. The intra-module hub genes in each module are listed in **Supplementary Table S5**  Click here for additional data file
Genes (122): PLK1, INPPL1, CEP55, TKT, KNL1, EZH2, TPX2, CDCA2, MRPL39, H2BC18, LNX2, NCAPG, CCNB2, TOP2A, NCAPD2, PIGQ, FIRRM, KIF18A, KIF20A, PPP4C, DAZAP1, ARFIP2, RPUSD4, C5orf34, GINS3, CDK2, ACER3, ROR2, HJURP, H2BC3, PIMREG, NUSAP1, H2AC21, BID, SPDL1, BRCA1, BAD, TRAF2, CENPN, KIF20B, CXXC1, CDC20, SKA1, H3C1, FASTKD2, CKAP2L, INTS11, CENPL, TRIP6, PSRC1, WBP1, DEPDC1B, BUB1B, LMBR1, FSHR, GPSM2, RPL26L1, SGO2, EDNRA, ENTR1, DEPDC1, PHGDH, CCNA2, CSE1L, NUF2, TGIF2, HMMR, KNSTRN, DLGAP5, PYCR1, RACGAP1, CENPA, BIRC5, CDCA8, TEX30, CENPW, BORA, BUB1, H1-3, POLE3, MIS18BP1, CENPK, NEK2, MKI67, LIN37, SPC25, TLL2, CHDH, POLQ, CCNB3, MCRIP1, MED29, FANCD2, UBE2C, ANKS3, NUDT17, SNRPF, SCRIB, C8orf33, GADD45G, CDKN3, KIF23, E4F1, UFSP2, KIFC1, SMC4, KIF22, MAD2L1, SNRNP70, ECT2, H3C7, TTK, CKAP2, PEX16, CCL25, ASPM, CENPF, CENPE, IGSF11, NDC80, H2AC12, H3C4

Column: Table_5.XLSX-black_module-Central_genes_within_the_black_module
Caption: and |log (FC)|> 1. The intra-module hub genes in each module are listed in **Supplementary Table S5**  Click here for additional data file
Genes (184): IFI6, PTHLH, SAT2, SMDT1, B3GALT2, MVD, NSDHL, TSPAN12, ATP5F1A, ME1, SLC16A14, SLC12A2, GFM1, ATAD1, SUCLG2, TM7SF2, GCH1, HSD17B8, HECW2, CNPY4, ITGB1, GRB10, NFE2L1, MSMB, MSMO1, COASY, UQCR10, GLDN, COX16, C1GALT1C1, COX7A1, SNRNP25, HOGA1, EIF2AK2, LPAR3, ACE2, FKBP7, ACTR3, GOT1, HSD17B4, HLTF, TRAPPC4, NUDT12, RBX1, DTX3L, UQCC4, PNPO, TM4SF18, AOX1, TALDO1, PARK7, ECHS1, ACAT2, MX1, FDX1, TNFSF10, HSD17B7, LHCGR, LAP3, YME1L1, TSPAN2, TSLIG1, PSAT1, MGST1, CRYZ, CYP51A1, MMUT, CAMK1, LRRC57, TMX2, SLCO2A1, DNAJC12, PCCB, HDAC3, TRAPPC6B, FABP3, CCND3, RNF128, VEGFC, F13A1, LSM1, SLC39A8, PTX3, CALCOCO2, MMRN2, ECH1, ALKBH7, LSM4, AMDHD1, RTN3, SLC16A7, NPY1R, SLC25A3, DESI2, TINAGL1, FSTL1, ATP5MK, MGARP, TFR2, ESM1, GHITM, OXLD1, LGALS3BP, ST6GALNAC6, SPATA20, TMEM205, ATP5F1B, FOXRED1, UMPS, SQLE, NPY5R, SLC35F5, ACLY, STRAP, ISG15, PFDN6, GASK1A, PDZD11, DNAJB14, VCP, ACVRL1, BZW1, THAP12, LONP1, HSD3B1, TM9SF3, IDI1, AACS, RABL3, OSGIN2, VAMP5, NDUFS1, GMPR2, OCIAD2, PCBD2, NDUFS2, PIGB, TMEM176A, RAB11A, SLC38A10, HSPA9, DHCR7, ARL1, LMBRD2, LYVE1, KDR, CYP11A1, HMGCR, SLC30A4, PHYH, DECR1, MICU2, ECE1, ADGRF5, PCOLCE2, MCFD2, COQ5, LDLR, COBLL1, IDH1, TBC1D4, EXOC8, ALDH1A1, TC2N, HSD17B12, HMGCS1, BCAT2, CCL21, RUSC1, STAR, HINT2, GOT2, FDXR, TMEM176B, IL6ST, NMRAL1, NMNAT1, ERLEC1, CHST15, SECISBP2L, GSPT2, TMEM229B, PRDX3, MMP15

Column: Table_4.XLSX-Sheet1-Unnamed_3
Caption: lncRNAs. As a result, 56 DElncRNAs had to target regulatory relationships with 145 genes (**Supplementary Table S4**)  Click here for additional data file
Genes (144): ZNF234, KCNN4, GPR45, TMEM150A, GSTA4, RFX2, IFT57, ASGR1, SSRP1, FILIP1, ZNF235, SLC9A1, BPGM, ZNF227, NARS2, APOC3, CDH17, HENMT1, CISD2, NR2C2, HOXC5, EMSY, MYH15, TMEM51, CFAP46, HOXC13, TIPARP, HOXC6, PHACTR1, TBC1D7, ZPR1, LIPI, TMEM53, NOS1, RAB1A, HOXC11, COL14A1, USP35, FBXO5, FOXA2, SLC16A13, RIC3, HOXC8, FUCA1, STXBP3, SIK3, PTGR3, ADGRA1, RBM11, TSLIG2, APOA1, FNDC7, KDF1, C2orf68, LYPD5, ZBTB2, KNDC1, LONP1, ZNF233, ZNF607, ASGR2, BCL6B, RHOB, APOA5, MANBA, FAM111B, ARMH1, UBE2D3, ZNF407, USP39, COMMD6, RANBP3, RGS17, MPEG1, GPATCH3, THAP12, GGCX, TMEM14A, PAOX, ZNF404, LRRC55, DCPH1, KSR2, B4GALNT2, SFTPB, MRPS9, HOXC4, FGD5, SLC16A11, IGF2BP1, FHL2, NUDC, DNAJC8, CAPS, LMO7, SLC1A4, TGFBRAP1, WT1, CCDC170, HOXC12, GFOD1, PRPF38B, CALD1, VAMP5, EIF3F, APOA4, LAX1, ZFPM2, EEIG2, FHAD1, GPN2, CLEC10A, ALOX12, PATJ, NR0B2, ROBO2, ZWINT, RNF181, RNASEK, CEP68, P2RX3, RMND1, HOXC10, SRSF10, HOXC9, MEIS2, TSHZ1, AGGF1, TUB, KCTD21, CILK1, CNR2, PDCD1, HHLA2, CNOT12, MTRF1L, SLC9B1, GIP, HMGCL, NUDT15, KCNT2, BUD13, TENT5B, AKAP12

Column: Table_2.XLSX-Sheet1-Table_s2_List_of_differential_genes_in_different_comparison_groups
Caption: comparison groups, we obtained a total of 2245 DEmRNAs by screening criteria (Figure 3A, **Supplementary Table S2**)  Click here for additional data file
Genes (293): GRK4, CENPT, SNX11, PSRC1, GNB1, DOK1, SPDL1, SEPTIN11, TBL2, COMMD6, RAB31, EIF4A3, KHDRBS3, RNASEH2B, PTOV1, RFNG, STK11, LMO7, PHGDH, AUP1, KIF23, NCAPD2, NARS1, NOP9, ASAH1, ZNF622, NID1, TTC19, CDON, GNPDA2, MSH6, ACADSB, CD47, GALNT12, HSPA14, PCGF6, IDH3B, GLT8D1, GHR, CENPU, SNRNP25, TNPO3, JPT2, KLHDC3, S100B, SERPING1, CERS6, PMF1, RASGEF1B, EIF3F, SH3BP5L, MVP, FAM13B, NELFA, CTPS2, MAP1B, ZXDC, VEPH1, HOMER2, LIMD2, EXOSC3, PPM1G, RAB7A, ST3GAL2, REXO4, ZNF175, COL9A3, RCE1, XPO4, NDUFS7, CKAP2L, ASB6, LMF2, UBE2D3, SETD9, NOPCHAP1, RBMS2, USP46, KNL1, FBXO3, CPSF2, ARAP1, GPX3, NUDT19, RARRES1, EEIG2, BRWD1, MMADHC, RARA, NUCB1, CSGALNACT1, KHDC4, IL17RC, H2AZ1, RING1, GPNMB, ADAM22, SPRING1, TRPC6, RPL11, MRPL54, TBC1D10B, BCL2L2-PABPN1, ESR1, SPC25, TCP1, GGNBP2, LMBR1, PRIMPOL, WDR11, HIBCH, CUL1, SLC31A1, HDHD5, KIF20B, ZC3H7A, WBP1L, CA5A, ACAP1, NUF2, MLH3, XPNPEP2, TRIM63, GTPBP4, LAMC3, MAD2L1, SCD5, RETREG3, VOPP1, COQ6, PWWP2A, BLOC1S2, SPC24, UBA3, MSH2, MGLL, RGS6, DBNL, NDUFB9, USP25, C14orf119, IFT27, MRPL39, ALDH1A2, SPRED1, CHMP1A, DGAT1, SGCE, IFT20, SIMC1, TLL2, TMTC3, TMEM9, AGPAT5, HEATR6, TDP2, SELENOT, CDC14A, PIN1, SLC35B2, CNTROB, THOC1, APLP2, STAMBPL1, TOM1L1, ALAS1, NSMAF, BRCA1, OBI1, FANCD2, GAPDH, GSN, RPL12, CNOT8, WBP1, IRAK4, RBM15B, COXFA4L3, GABARAPL1, TSLIG2, UTP18, MED8, ADORA3, CST6, USF2, TIMM8B, DNAJC7, SMARCAL1, ARB2A, TOP3A, RPL26L1, CHST14, RNF7, FCER1G, PDK3, SH3BP5, PSMD5, PEX14, SLC7A5, ARHGEF39, PHLPP2, ETFRF1, TFF2, CENPE, TAPT1, CILP, NKAPD1, DFFB, SRPRA, NUP155, RAB7B, PARP16, TMEM126B, NCBP1, LYZ, PRR13, PTER, ANPEP, GSK3B, MFN1, LONP2, PRICKLE2, WRAP53, C8orf33, NDUFV3, SEC24A, BID, RLF, ALYREF, MINDY2, CA5B, WBP4, SSR2, SRSF11, STX8, CHRNA2, CPOX, CNEP1R1, GAS2L3, C1S, NAA50, COL18A1, WDR46, TMEM62, PLK4, HMG20A, ARHGEF25, ZNF772, ACOT7, MRPL2, CCDC138, EGLN1, RAVER2, ID3, ZBTB18, CENPL, POLR2H, KNSTRN, KLF10, DSEL, CEP57, STAT5A, STAR, ANKS3, TRAF2, PRPF38B, TAC1, POLE3, CPED1, CCT7, MIB1, ZNF692, EPS15, CLEC1B, RP9, MGP, EIF3E, CLK3, DMAC2L, ARL6IP1, RCHY1, FUT4, SNN, SERPINF2, TIGD5, FASTK, CCNF, FAP, PSMD10, PROS1, RB1CC1, SACM1L, RBM17

Column: Table_2.XLSX-Sheet1-Unnamed_3
Caption: comparison groups, we obtained a total of 2245 DEmRNAs by screening criteria (Figure 3A, **Supplementary Table S2**)  Click here for additional data file
Genes (241): VGLL3, IGSF10, CEP170, ZP2, ALAS1, GDF9, OLA1, RPL34, MRPL4, RASGEF1B, TRPM7, KPNA4, FAM13B, FAM107A, CYP2R1, TBC1D13, RPLP2, DALRD3, LGALS8, HMGXB3, AFG3L2, SPTBN1, GBE1, GOLGA4, POLR1G, NSUN5, CYB561D2, NAA50, MKNK2, CILP, ZNF772, RAB35, DTWD2, DNAJC17, DSCC1, RACK1, ZFTRAF1, RASSF9, RPS25, TYMS, ASPA, TRIQK, KBTBD12, ANKH, DDX6, SIK3, ACD, PLEKHG5, LMO3, NCBP2AS2, TNRC6A, RPS21, NUDC, PTPRD, INSYN1, ADIRF, MT-CO3, TMEM126B, HSPA14, PTPRM, CDC27, SLC12A2, TMEM62, RAB29, SREK1IP1, CHEK2, ECPAS, LRRK2, RPS20, ZDHHC2, RBM3, HOOK1, SLC12A6, STK4, NOL11, POLR3A, POFUT3, RANGAP1, FZD4, SLC35A1, STAR, TIAM1, VAMP5, IFT27, RPS19, CDK5RAP3, AP3D1, STEEP1, PAIP2B, NDNF, KLHL8, MECOM, NFKB1, UFL1, GNA13, PCED1B, B3GAT3, RPLP0, ADCY3, CCDC112, EIF5A2, RGS6, GHR, GRK5, ZNFX1, NQO2, CTSF, MROH1, TLR6, TBCD, PCBD2, ARMH3, PANX1, XRN2, LTBP1, ATP13A1, MAP3K1, NPVF, SIVA1, CELF1, MAFG, POLR1H, HCFC1R1, RBM15B, POLR2K, RGS4, WDFY3, TCAF1, TXNRD3, USF2, CYBC1, FMNL3, UTP11, RPS6, TCEA2, GSN, ALDH1A2, LSM4, ID1, PRICKLE1, MED30, SMIM19, DCN, HSF4, UNC119B, SAT2, PRKAA2, KLHL21, ODF2L, KDM5A, TAC1, RIN3, COQ6, BCL2L11, SLC22A3, S100A14, S100PBP, GOLIM4, CCDC28A, RAB28, TRIM25, DNAJC7, DCTN3, MMRN2, ORC3, INPP4A, NDUFAF7, YTHDF2, FBLN1, EXOC2, EGLN1, MYO5A, RAF1, RGS17, JOSD2, BMF, NDUFV3, CDC42BPB, YTHDC2, GTF2H3, ARHGEF9, TRAPPC2L, ARSD, HPS3, RPS11, DNAJC21, TMEM184C, SLC5A8, SLC25A12, MGRN1, KCNMB4, MINDY2, FXYD1, KDM3A, EVI5, PEX5, FCER1G, PDK3, PPP4R1, DOK1, OGN, XRCC4, RASSF1, ANKRD37, TYW3, SYT6, POFUT4, PLEKHA8, ARNT2, GPNMB, TMCC1, GTPBP2, GNPDA2, MX1, FLRT3, RSRC1, KIAA1143, TMEM185B, EPHX1, BIRC3, NPTX2, RPL12, RPLP1, WDR12, TMA16, FBXL12, EXOG, PAAF1, PELP1, ARHGAP35, LRRC17, PLEKHB2, LZTS1, TMEM255A, ID3, GCC1, EXTL2, PDK1, SNX4, RPS8, RPL11

Column: Table_2.XLSX-Sheet1-Unnamed_6
Caption: comparison groups, we obtained a total of 2245 DEmRNAs by screening criteria (Figure 3A, **Supplementary Table S2**)  Click here for additional data file
Genes (915): AMDHD1, ZMYM1, ZNF3, TCTN2, PGBD1, ZEB1, SDHB, POLA1, KLHL3, BOD1L1, HNRNPA3, GOLGA4, TMEM258, CAPN7, SEPTIN11, UBE2I, EMC3, LSM4, CD163, DGCR8, BUD13, CACHD1, OSGIN2, GOLGB1, MASP1, SAXO6, PCBD2, ANAPC1, DHX57, RAD1, NIT1, SERPINA5, POSTN, PPP1R1A, SMC1A, ZBTB9, COL6A2, PDPK1, CDKL5, CARF, KLHL13, TBC1D19, ZNF292, C19orf53, KAT5, RBM23, CRTAP, PANK2, PRMT9, EARS2, JCAD, RRAS2, COL14A1, PGGT1B, TCTN3, DHX36, CPXM1, RTF1, KRIT1, TFF2, PRICKLE1, PARP10, SCLT1, DOC2B, GNA12, PLAA, MRM1, SOS2, DZIP1, MOB1B, ATP11A, PLD3, SLC38A1, ANXA1, POC5, MGAT4A, NDUFS1, ENTPD6, SRP68, PITPNB, HSDL1, TNFSF18, ATRX, ZCCHC9, MARF1, ADPRM, HOXC9, ADGRG6, MCRIP2, DOCK1, FCHO2, BMPR1A, SEC23B, RABGGTB, TTLL12, PDP1, FBLN1, NSD3, APEH, INTS11, TPST1, ACVRL1, CWC25, TRUB1, ASTN1, SCAI, CCDC88A, ST3GAL1, ATF2, DCAF10, EDC3, MSANTD2, FANCM, DRAM1, COL27A1, DYNLL2, ZBTB8A, CENPC, ZNF205, PPP1R37, DLG2, IDH1, SLC7A6OS, MMP15, ZSCAN2, COBLL1, CLK3, RBBP9, RPS26, ZNF106, ALKBH3, TXNL1, NSRP1, DBP, ATP5F1A, CALU, GRIA3, GSPT2, RETREG3, VWA8, ACADS, MIPOL1, DNAAF9, USP37, NIPSNAP3A, TERF2, WNT5A, ADAMDEC1, TC2N, EWSR1, GDF9, LMAN2, CDC23, SMG7, IFIT1, SLTM, G3BP2, ARL6IP5, GALNT2, RHEB, ZP2, EFCAB10, LCORL, SLC25A20, TIPE3, ZNF454, ACSS3, DCUN1D4, RRAGB, PDE1C, PKN2, CEP250, ADAM15, TOMM34, MAP4K3, GNGT1, NHP2, ARMCX3, SAMD9, ZNF12, PSMD1, PNPO, CENPU, RAB5B, PDK2, TASOR, DNMT3A, IL6ST, IFI6, EXOC8, SPCS3, COQ5, CCPG1, NCOA3, ANKRD45, HEATR1, CXCL12, SELENOT, HTD2, SMC6, CHML, FCGRT, RBM22, TRAP1, HACD2, ENDOG, CYP7A1, IQGAP2, MGST1, BCL6, RBM19, DNAJC12, HNRNPA1, DEFB112, NRBP2, CSNK2A3, USP10, TMEM43, AHI1, PTGES3, RASSF8, RBAK, SCUBE3, PTPRK, IL13RA1, VRK1, GRK5, ATR, CORIN, SEC23A, TLE5, SGPL1, PGGHG, PDZD11, PGAM5, ZNF84, TST, NPY5R, C1orf115, TFDP2, KIDINS220, ECH1, CCDC148, DHX38, KIAA0586, WDR59, HSP90B1, CCDC30, PAFAH1B3, S100PBP, MOB1A, PALS1, TLN2, TNRC6A, MIGA2, SOCS4, NPLOC4, LIX1L, PIP5K1A, DHX9, ADGRF5, YIPF1, SMPD1, IFT74, ETFDH, PARP1, LTBP3, CEP120, NDUFV1, PGP, APOA1, ZNF852, CDK5RAP3, CDC73, ERLEC1, PGLS, KIAA2013, EEIG2, SPIN4, U2AF2, DNM2, ETHE1, CWC27, UBL3, SFRP4, IFT56, FBXO25, FH, ZNF576, NR4A1, DOLK, SEMA5A, PAPOLB, ADAMTS3, ST6GALNAC6, THRB, FBN2, CCSER1, HADHB, SCYL3, WBP4, PMEPA1, NTMT1, PRPF3, LSM1, ZC2HC1A, RCAN2, NUP153, RBMS2, EIF2AK1, RAI14, REXO2, LRRK2, AVEN, PDK3, ITFG1, GAS7, PEX11A, HDLBP, PCED1B, FMNL2, SLC38A10, NRBF2, SOCS2, SLC22A17, TSPAN15, SLC26A2, SLC35A3, RCBTB2, ASMTL, VRK3, TALDO1, NOVA1, ANKRD50, MIER2, DCP2, TNFSF12, C18orf54, PLOD3, CAMK2D, SLC39A6, PELP1, SLC30A4, ZNF22, CCDC51, EXPH5, SETD2, IPMK, TM9SF3, FBXW7, DAB2IP, RAB14, ATP6V1D, CHD1L, RNASEK, RNF111, ADAMTS1, RASA2, ZNF839, CUL2, IPO8, AKAP12, TTC17, DNAJC27, RIN2, CARD11, EPHB3, SEMA6A, DAPK2, RPL37, PSMC4, F13A1, MX2, COQ6, PPIG, PLVAP, CERS2, ZMPSTE24, ASF1A, FBXO11, CRTC3, DYNC2LI1, PON2, AQR, TRPC1, C14orf132, GUSB, SUCLG1, SPATA7, ASPM, ERO1B, MTF2, HAPSTR1, METTL9, PBX1, ERICH1, HADHA, EGLN1, BRD1, NIPBL, TLK1, RSF1, RBM3, PHC3, DCAF1, TMC6, BPTF, RGL2, FIRRM, BRPF1, SSTR2, TOM1L1, COLEC11, TANC2, ZC3H13, HERC1, DOP1A, DDX42, STMP1, CCDC191, WBP11, CDC14B, UBAC2, ANLN, RNF144A, IP6K2, LPAR3, FUT4, PINK1, TMEM59, WEE1, SNX11, AGO2, MAT2B, RBMX, FUCA1, PGM2, CPAP, GUCY2C, HIGD1B, HSCB, HSD3B1, FNBP1L, PLBD1, MNS1, ACACB, GNB3, HNRNPA0, MTNAP1, TTC21B, SAMD14, MAP3K1, STK24, KIF5B, FBXO4, ANKFY1, ABI2, PSMC5, ESR1, FGFR1, PLAU, QRICH1, CCDC150, C3AR1, THUMPD3, USHBP1, ALG6, TRAF1, IFI44L, RIF1, OTUB1, PREX2, NEK7, RAPGEF4, TOMM6, SLC1A6, FURIN, PPIC, PTK7, DNPEP, CLEC1B, AMER1, SYNGR1, YME1L1, GAL3ST4, BCLAF1, SMCO4, POLR3A, BROX, PCCB, TBC1D4, PADI6, OCIAD2, WASHC3, P2RX4, GNPAT, MRC1, ADCY2, SEC22A, COQ10A, TAF8, ALKBH7, THOC1, SLC12A2, UFD1, PNN, SEMA3D, MOSPD1, ALAD, NAA15, TIMMDC1, AATF, NPY1R, GRB10, ATL3, ADAM9, PRSS53, RNFT2, SNRNP25, LAS1L, MED1, CTTNBP2NL, IARS2, GADD45GIP1, ZNF605, ALDH5A1, VPS50, MAPK3, CIAPIN1, IRF3, RAP1GDS1, SAT2, CCL21, ORC4, ZFP36L1, ZFP90, PDGFC, CPXM2, ENPP2, SGCE, RYBP, JMJD1C, WDR6, ARF3, SCAND1, CRYZ, SH3GLB1, SLC16A7, MGA, ETNK1, TMEM131L, STAR, PRPF31, FZD4, ERCC6, COX15, MYH11, TYSND1, SMYD5, MTERF4, RNASEH2B, PLSCR4, PDZRN3, PLEKHA4, TMEM11, CNPY3, NUP155, TMTC1, PIAS1, BTD, ADI1, GPRIN3, TAF2, CA5B, CYTH3, GNG8, SIN3A, ZFP3, POLR3K, NDUFS3, CCDC15, DUSP23, TRAPPC6B, EDEM2, ECHS1, MPHOSPH9, ANKRD12, PAPOLG, BSG, ESM1, ARAP1, TESK2, COMMD6, ANKZF1, FAM221B, YWHAZ, POLB, SUPT3H, COL3A1, JMJD8, SLC16A2, C15orf61, ISG15, ALPL, CETN2, KLHL2, MTIF3, RAB9A, RND2, SASS6, CPD, ARID4A, TMEM35A, MIEN1, WAC, TRAPPC4, MLLT3, ADAMTS2, EXOSC2, TRA2A, MSMB, CHST2, SSBP2, FRS2, KMT2E, IL13RA2, LRRCC1, TBC1D17, CCNI, ETV1, ACADVL, MX1, ITGBL1, SF3B5, VSIG10, TENT5A, RHBDL2, NEK9, PELI1, PTPA, PNRC1, ANXA6, ECI2, EIF2AK2, MRPS11, BBS2, NMRAL1, GOT2, SNU13, UBXN4, VMA21, ME1, EMC4, RAD51C, CWC22, FOS, PPP1R21, NADK, CMYA5, C2CD5, USF2, SDF4, SMIM14, TASOR2, TSPYL2, MAP4K5, ALDH1A3, ZNF821, WASF3, NFE2L1, ACOX1, MGAT4B, NUP50, DAPK1, MID1IP1, KIFC2, ANAPC4, CFAP96, MGST2, ZNF207, PLA2G7, TMEM126B, MAP2, RER1, CEP70, LPGAT1, ISM1, TBC1D13, WT1, NPTX2, RNF128, CDKL4, FCHSD1, ARB2A, SART1, FRMD4A, THAP1, YJU2B, GMEB1, NAB2, CEP85L, EPRS1, TNPO3, STK16, TNFSF10, PYGL, TIMP2, SCAF8, TMEM205, PDGFRB, DECR1, PSMA5, COX4I1, CCDC117, KIF20B, ISLR, ST3GAL6, CA3, KHDRBS1, SCAF11, VGLL4, FLVCR1, PCOLCE2, SDSL, CD200, SNN, PHYH, CLP1, PIGK, COLEC12, QPCTL, GLG1, FOXJ3, CEP112, SEC11C, SPSB3, CERS4, ADSS1, NID1, EHBP1L1, TMEM132C, ERCC3, MAP2K5, LRRC8B, ZNF638, ESCO1, NDC1, LARGE1, ITGB3BP, BMS1, TRAM1L1, LAMA1, TPK1, EFR3A, CALM3, CHN1, TGIF1, GTF3C5, C5orf34, MAP1B, MRPS35, AZIN1, NPR1, VCP, WSB2, FMR1, EVC2, RASSF9, KIF20A, FOXO4, MR1, CLEC2B, NCKAP1, AIG1, CKS2, CEP290, PRTFDC1, NTAN1, TRIM41, TCF25, APCDD1, PCGF2, TMEM176B, RBKS, NFKB2, PPP2R1A, AGO3, ABLIM1, THEM4, PIGU, IDH3B, TCAF1, UST, DHRS3, GMCL1, MAN2C1, NOB1, MKLN1, NIBAN1, AASS, SLC3A1, MEI4, LPAR1, NDUFA8, MPZL2, MPHOSPH8, YPEL1, EMCN, QKI, MAST2, CCNH, GULP1, KCTD20, DDX41, GATM, PSKH1, SH3GL3, TRMT13, KIF15, FAM149B1, TSPAN12, ACTG1, LEPROTL1, CAMK1, ZFPM2, RABGAP1, ATG4C, MYDGF, SPATS1, IDE, CCDC18, PFDN6, ATP5F1B, EVI5, TSSC4, TTC23, PECR, HFE, CCDC9, ATRNL1, UNC119B, WBP2, FAM76B, GPAM, TUBGCP2, USP7, CCNI2, PLEKHA2, DHCR24, EPB41L1, BBS7, LAT2, DTNB, WHR1, DDX46, ACCS, HLF, TBL2, OPHN1, SUZ12, UQCRC1, COQ9, ATRAID, TTC39C, WDR33, RGS4, RHOBTB1, ABRAXAS1, ASTL, GCFC2, HSF2, PSMB1, NAA16, PDS5B, BAK1, PCSK7, SF3B2, SUOX, SLC25A27, CRLF3, TLE1, CSRNP2, KIAA0232, CPM, ARL8B, GPR34, TMEM147, GOLM2, XRCC1, CTR9, RAB27B, ANXA11, EXTL2, SNRPA, CLDN12, INTS3, SENP1, ATOX1, PSPH, PAAF1, HTATIP2, GPRC5B, SAPCD1, SHPRH, YTHDC2, TRDMT1, EXOSC10, CDK13, DHX33, APBB3, CYP11A1, IMMT, BLTP1, MANBA, ZMYM4

Column: Table_2.XLSX-Sheet1-Unnamed_9
Caption: comparison groups, we obtained a total of 2245 DEmRNAs by screening criteria (Figure 3A, **Supplementary Table S2**)  Click here for additional data file
Genes (245): STAR, LSM7, NTS, RNF11, FAM3C, NAV3, MRPL42, KDM4C, TRNAU1AP, PHLDB2, EHHADH, SUV39H1, NARF, ZFP36, FXYD1, ZFTRAF1, EFEMP1, OSER1, ACTR10, DNAJC21, CPZ, CUTC, IRF2BPL, ID1, LMBR1, HSD17B10, LRRC40, HSPH1, NDUFA6, ELP5, UBE2D3, YTHDF2, MECR, TRIM25, PEX5, MRPL2, NDUFAF7, GNA13, TRAF2, SNRPF, RPS21, STEAP2, FAM162B, DDX31, ADAMTS5, S100A13, CETN3, PAAF1, PITPNB, DRAP1, DHRS7B, EML4, CEMIP2, MIB1, UBA6, SLC4A7, SNRPC, GOLGA5, NUDT9, ZNF410, ANPEP, TMCC1, RNF34, TMEM128, STX5, VSIG10, RNF112, MRPL39, SMKR1, RAD21, PDZD11, TRIM68, CERS6, PPP1R1B, RNASEL, GTPBP2, COPS4, GEMIN6, PDLIM3, DNAJC24, INSYN1, RBM3, PPP2R2C, DCTN6, JUNB, PWWP2A, DUSP12, PCYOX1, FIRRM, SF3A3, RNF41, AFTPH, WDR5, TPT1, ANKRD17, RAD17, PHACTR2, DHDDS, GABRG1, VGLL3, ENOSF1, PTPRA, MAP1A, POLR3H, CCDC28A, FHL3, PIGB, AXL, PPP2R3C, SSBP1, CDR2L, ALCAM, MKNK1, RPL23A, POLR1H, NELL2, SLC25A36, MACF1, CHMP1B, KEAP1, HIBCH, ACD, GTF2H3, MMAA, SDC4, TTLL5, MED8, CDC5L, SOCS7, ANTKMT, FGD4, MRPS18C, NCAPD3, HACD3, RARS2, KTN1, SNX4, UNC50, ELK4, SNTB2, KNSTRN, NDUFS7, USE1, SIK3, GINM1, PCED1B, DNAJC18, FBXW11, LMNA, HNMT, NR2C1, TYMS, EIF2B5, MANBAL, BCHE, DALRD3, GRK5, THOC3, EIF5A2, HEXIM2, OGFR, STK11, CYTL1, HAT1, EIF2AK1, FILIP1, SLC48A1, EPHX1, WDFY3, MAVS, OGFOD1, WBP1, SPTAN1, STAT5A, RPL11, ADAR, PTP4A1, MAOB, AURKA, PTPMT1, ADPRH, ZC4H2, MTIF2, ZNFX1, WDR70, STC1, SPATA6, FASTK, MRM2, HOMER1, TGFB3, WBP1L, TRAF7, BMAL1, NCBP1, GTF3C6, FDX1, SLC44A1, MAP3K5, GOLT1B, CLHC1, FNDC4, HEY2, OTULINL, CLSTN1, BCLAF1, YBX3, REX1BD, TIMM22, SEC24A, WNT11, STEEP1, NECTIN3, EDNRA, RPS17, PSTPIP2, FAM107A, DNAJC25, MRPL37, EXOC5, KPNA4, TMA16, TUBGCP3, RAB7B, DPCD, ARHGEF12, ACBD4, LARP6, RFESD, HGSNAT, RPL29, SNRPB2, AKAP10, EXOSC3, STARD4, TYW3, NFKB1, SCRIB, PHF5A, PSMD10, USP46, RASGEF1B, EMP3, RAP1A, AKAP11

Column: Table_2.XLSX-Sheet1-Unnamed_12
Caption: comparison groups, we obtained a total of 2245 DEmRNAs by screening criteria (Figure 3A, **Supplementary Table S2**)  Click here for additional data file
Genes (505): SRP68, PFDN6, TSPAN6, PALS1, MBTPS2, AZIN1, TMEM35A, GTPBP2, MESD, CBL, TMEM131L, LGALS8, AOX1, OXSR1, SEC63, CHODL, ARAP1, ZSCAN2, METTL9, DAPK1, SCARA5, MMP9, ARL4A, ECHS1, CD2AP, CCDC192, BRD9, ZNF516, CASK, A4GALT, PLA2G7, MPDZ, URI1, PAAF1, VEGFC, DECR1, STK40, NARF, RNF213, VWA1, SLC30A4, ARL8B, USF2, KLF6, DENND10, RAD1, TYMS, DNAJA3, BCKDHB, AMOTL2, RNF103, B3GALT2, TMEM223, PDGFC, ADGRL2, NRP2, TMEM64, HPGD, ANXA6, ENPP2, NTAQ1, YIPF1, RAPGEF4, SMARCC1, EMC6, AVL9, MRPS7, EIF2B2, EPHX1, PTPRA, IL7R, DEFB112, TENT5A, TST, ADH5, PAPOLB, CSNK1G3, HNMT, PIGW, BOD1L1, UBTD1, PRPSAP1, TXNRD3, VAMP5, TCAF1, CLK3, ANGPTL5, RAF1, OCRL, DNAJC7, COL14A1, BNIP3, FKTN, SF3A3, WBP11, BUD13, PTK7, SEC23A, GRIA3, PMEPA1, DIP2C, DHRS12, DHCR24, PUM2, WASF3, SYNJ1, ACTG1, DTWD2, PEX5, TRIM27, ZNF664, SIKE1, ETV3, NF1, IGFBP5, SEPTIN10, ECI2, SCD, ANO6, ABL1, NDRG1, PARP16, LRP1, FDXR, SNX9, PCBD2, PKN3, CCDC50, RBX1, METTL24, CWC25, HERPUD1, SGCE, PAPPA, ALDH1A3, BTNL9, HAPSTR1, ERLEC1, ANKRD37, ACOX3, WBP2, CSDC2, TPK1, GOLGA4, NIBAN1, SFXN1, KDM3A, MOK, TC2N, GPATCH11, DCTD, TBC1D16, HERC3, PRKAA2, TATDN3, LGALS1, INHA, SCYL3, RAD18, SCN1A, PEX16, AGO2, ISLR, TRIM68, AGO1, MTRES1, SMG7, ATP6V0A1, ARID5B, EHBP1L1, TRAPPC6B, MMRN2, INHBA, IPO8, ZNF365, PDK1, YME1L1, TPM1, TNKS2, ZFP36L1, CYB5D2, LRRC57, TMEM243, PIGB, CTR9, KLHL8, NFATC3, TM9SF3, NQO1, POMGNT1, RXRB, DLG1, TCF3, HSD17B8, SV2A, AMMECR1L, KIAA0586, SAMD4B, ACSS2, CAPN7, OMD, SUZ12, GLO1, CYP51A1, ADAMTS3, ACVRL1, AKTIP, IAH1, AMACR, ATRX, COQ8A, ANKRD12, COPA, TRAP1, HNRNPA0, EMC4, LPAR1, RELA, MINK1, AIG1, UHRF2, PHRF1, ITPA, NDUFA6, TBC1D23, PRRG2, CDK9, WBP4, PCGF2, IFT57, RRAD, TMEM101, THOC5, BCL6, TRAPPC4, MXD1, POFUT3, WDSUB1, CALCOCO2, AZI2, LPIN2, NBEAL1, DDX24, PLSCR4, FNBP1L, TXNL4B, MOB1B, SLC16A7, PNRC1, RIN3, PROCA1, TRA2A, GCC2, PAG1, KCTD3, IPMK, RC3H2, SLC5A8, ECH1, PSAT1, CAMK1, YEATS4, TRMT1L, LRP8, MAPK1, FRS2, DPH7, SERINC3, TRPM7, CLTB, ZNF454, VPS18, SAMM50, KLHL2, RNF217, SMKR1, SLC35E1, PLSCR3, OSGIN2, ETNK1, RNF216, DISP1, ZDHHC1, SLC1A5, KDM5A, RAB3GAP2, PELP1, SNRNP25, FLNB, TGIF1, ZNF300, ERBB2, ENOSF1, SRSF9, IL6ST, CYGB, WDR33, PCSK6, PTP4A2, NDUFS4, SGTB, PTPN21, FST, BCLAF3, CHML, NPY1R, TOM1L1, POLR3K, TTC13, FCHO2, APOA2, ANXA11, RETREG2, SERINC5, TRAF4, SLC16A14, HOXD8, B4GALT4, OTUB1, GSPT1, RASA3, LURAP1L, CALB2, LZTS1, MAP7D2, EIF2AK1, CHRNA7, SVEP1, LTO1, ACTN1, PYGM, CSNK1D, ABLIM1, KDM5B, COL3A1, PLEKHG5, RUSC1, CACUL1, ECE1, SLC16A2, CCDC112, PPP1R15A, FAM162A, VGLL4, ZNHIT6, SCAND1, RHOBTB1, PGGT1B, SNTB2, MYCL, MMAA, ARF3, TMED1, BHLHE40, ZNF3, HAGHL, NR5A2, SNRPA, PARN, UQCRQ, HSDL1, NRIP3, APBA3, NCKAP1, NCKAP5L, PRR5, THBS3, POLR3A, MAP3K5, PDZD11, MXRA8, ADCY3, SLC38A1, ERCC6, FGD4, ABCD1, UCK2, ACTL6A, COQ5, FHIP2B, RBM26, NES, BMAL1, AP1S2, XPOT, MRPS14, NMT2, CNPY4, TUFM, DDX6, CDC27, LPAR3, DHRS3, TMEM259, FHL2, TMEM176B, BCL2L11, CNNM4, YTHDF2, IVNS1ABP, TRAF7, BROX, MICAL3, PHB2, ISG15, GAL3ST4, NUP50, DDB2, TRUB1, BAMBI, RAMP1, THRB, GMEB2, RBM19, NDUFS2, ETFDH, HSD17B10, RNF215, RPS6, OTUD4, BCAT2, MRO, RAE1, RASD1, ZNF821, MAP7D3, SORT1, ST3GAL6, CRYZ, IL13RA1, AKT2, NT5E, HMBS, RABGGTB, EXOG, MAP4K5, TSPAN2, OGFR, SLC12A2, LTBP2, HSD3B1, LIMS2, GBE1, ZFP36, NPVF, COX16, MKRN2, GAS7, FKBP14, RPS27L, CFAP126, RALY, MCRIP2, TDRD7, EHD2, ZNF22, EXOSC10, PHLDB2, CAVIN3, SMAD3, MGAT4A, ITGA9, PCOLCE2, SUFU, MAPK3, COPZ1, WHR1, ISM1, NCAM1, ACAP2, RETREG3, GCC1, SLC38A10, TMEM126B, GRK5, ZCCHC14, SUPT3H, LIMS1, PRICKLE1, EMP2, PPP1R21, COPS6, TDRP, ATP5MK, GADD45B, SF3B5, CTTNBP2NL, TMEM255A, RBPJ, CUX1, SNX11, PANX1, AGO4, PRKD1, OTUD7B, LPCAT2, AMDHD1, NIPSNAP3A, RNF111, VGLL3, ME1, CNTN4, CIBAR1, NSMCE2, TMEM200A

Column: Table_2.XLSX-Sheet1-Unnamed_15
Caption: comparison groups, we obtained a total of 2245 DEmRNAs by screening criteria (Figure 3A, **Supplementary Table S2**)  Click here for additional data file
Genes (906): RBM6, CFL1, IFI30, ACP2, MANEA, RNF25, MGST2, GLDN, RTF1, TRNAU1AP, SRP68, MTCP1, GOT2, TERF2, TST, PCBD2, PRKAR2A, PRNP, TMEM132C, KCNG3, MMACHC, LRRN2, NCALD, MSTO1, SH3GL3, RYBP, AGL, GIGYF2, PSAP, ZEB1, WDR33, PRPSAP2, MRPS18A, PLSCR4, GGPS1, USHBP1, KIFC2, MID1IP1, ALCAM, GALNT16, ERCC6, SAMD14, SLTM, TUBGCP3, PLBD1, SFSWAP, ZNF821, PDZD11, PHRF1, ACADVL, ASPM, DNAJC18, SPDL1, ADAMTS1, CCNT2, PAPOLG, IP6K2, ATP11A, SLC16A14, BUB1B, PDPK1, CALM3, NIPSNAP3A, GMEB1, TGIF1, INCENP, NELFA, FCGRT, LPCAT2, ZNF692, ZMYM1, MIEN1, PIGW, EPB41L1, RNPS1, COX6B1, CIBAR1, HNRNPA3, TFR2, PRUNE2, PTPRA, RIOK3, ZNF326, ISYNA1, ANKZF1, USF2, ZNF570, TRAP1, CASP9, RABGAP1, SPIN4, GABBR1, PRCC, NRBP2, MASP1, KCTD2, TUBE1, LSM1, FIRRM, SLC35E3, YAE1, PTBP3, NCAPG2, DCAF1, TLN2, DDB2, RP9, ARMC8, EIF1, PAN3, GPX3, KIF22, PLSCR3, MCRIP2, NCAPD2, SETD9, CYBRD1, WWC1, LMBRD2, PSRC1, CNOT2, ATOX1, USP19, RIC1, SASS6, F5, EPHA5, SENP1, ARMCX3, KIF20A, PAFAH1B3, TC2N, AMDHD1, HNRNPA1, UBQLN4, ZNF605, CADPS2, LPAR3, ZFP1, CEP295, C18orf54, ST3GAL6, USP7, CHAF1A, C7, TTC23, ARNT, GOT1, FECH, TBCB, PGK1, CCDC9, IVD, RBM14, TIPE3, SEC11C, MKI67, MAP3K7, SACM1L, ZNF189, CLDN1, REL, DLG4, CENPF, MIS18BP1, RBM25, NT5C3A, POSTN, NDC1, DNAJC7, EDRF1, PLK4, TRAPPC6B, ZNF513, NDC80, CD200, TRA2A, FHIP2B, SPRING1, PCGF6, KIAA0586, ABRAXAS2, LZTS3, CSRP1, ACADSB, ERLEC1, WASF3, PPIG, COQ5, MKRN2, DDHD2, GTF3C2, BCAM, MAPK13, SRP72, NES, HAPSTR1, SMIM14, CENATAC, CRABP2, KIF13B, YIPF1, FGL1, IPO9, AJAP1, CHI3L1, EDC3, ALG6, APCDD1, PHGDH, ITGA1, ZDHHC14, TRMT1L, PRELID2, HNRNPH3, ZNF268, ATP1B1, MED1, SLC1A6, FRMD4A, APOM, MLLT1, CCL21, NSF, NR4A2, SCRN3, ADAP2, MSH2, SMC6, DNAAF9, ZNF205, SAT2, AK2, THAP1, SERPINF1, SNRNP35, CRYZ, ZNF12, CDHR5, EIF4ENIF1, ACAP1, ESPL1, ELF2, RC3H2, STAT4, CCND3, CLK3, PIGK, PYGL, APLP2, TSC2, ROR2, TATDN1, WAC, CDK5RAP2, ACVRL1, ZBTB8A, NMRAL1, TMEM37, TMEM205, ITPRID2, EWSR1, ABRAXAS1, CPSF7, KIFC1, ACD, HADHB, KLHL22, KLHL13, CROCC, KHSRP, INTS11, TSLIG2, ACTG1, GMDS, MGST1, RCE1, SLC35B3, RECQL, UBR1, FN3K, NR4A1, VPS11, CASP3, POLR3A, CPSF6, S100B, CWF19L2, PGBD1, ETFDH, NAP1L5, GRK6, PAMR1, MYDGF, PUSL1, CCN1, EHMT2, CXXC1, OTUB1, PURB, HOGA1, SUV39H1, ACAP2, PTPRK, LMF2, PTPN21, DHX9, EIF2A, TCF3, OGFOD1, PRTFDC1, TM9SF3, CTR9, SLC7A6OS, TBC1D17, MAD2L1, PLD3, KANSL3, ARGLU1, C5orf34, PDK1, EXOSC10, SHCBP1, KLC4, PEX16, PREX2, BAG1, RNF139, MRM1, GRK3, ZNF3, KIF2C, ACSM1, WDR6, FERMT2, ANKS3, SH3GLB1, PHACTR2, SAFB2, TNPO3, AP5M1, HAUS7, LIMD2, CDK9, PKN3, SYNE3, RBMX, TXNL1, CCDC134, WDR91, CCNB2, PON2, TIMM21, CBX1, NUSAP1, SLC39A8, PTK7, PRRG2, ZBTB9, S100PBP, DEPDC1B, RAC3, RBAK, CKAP2L, SCLT1, PTX3, PNPLA8, FAM221B, TBC1D16, SRPK1, BCL2L2-PABPN1, PIP5K1A, SLMAP, MAP2K7, PITPNB, BCAT2, EREG, USP39, SCNM1, SNRPD3, SRGAP1, BRD8, GORASP1, RPS27L, HSD17B8, ZC2HC1A, CACNB1, EIF4G3, AURKA, DVL2, NAA16, NDFIP2, MSMB, MRO, ZC3HC1, TRAF2, SVEP1, ZNF496, RUSC1, TRIM13, ARRDC3, PYGM, RBM15, TF, PTHLH, STAR, FAM13B, TALDO1, H3C1, PRSS53, PIGU, H2BC18, MAN2C1, CDH11, SF3B1, LSM4, MAST2, ATL3, CUL1, CEP85L, WDR46, RANBP2, ADAM28, BRD1, SART1, MED29, POR, LRWD1, ENTREP1, CP, ADPRH, PTOV1, PIAS4, FASTK, FHL1, XPO4, AP2M1, CACHD1, C4BPA, KHDRBS1, CCDC150, FOXJ3, CWC25, RPL37, AGTPBP1, ENTPD4, PAPPA, RPL29, DHDDS, GMPR2, B3GALT2, CNTROB, EVC, DCTN4, ABT1, BCAP29, ZNF622, EVC2, TMEM35A, CRAMP1, FAM89B, ZNF202, TFF2, MAVS, RPS6KB2, CAB39L, SERPINA5, ANAPC1, TPST1, E4F1, PMEPA1, DHX38, U2AF2, GAS2L3, PFDN6, IPMK, CEP290, PHKB, MAPK7, SLC9B2, CDC25C, NSD3, DDX17, TNFSF18, FOXP1, LGALS3, ARIH2, LRRK1, NUCB1, TIMMDC1, EXTL2, AMPD2, IFNGR2, GTF3C5, SLAIN2, TRIP12, BCL7B, ICE1, MSANTD3-TMEFF1, SBSPON, CEP43, MYO7A, CAPN7, CLIC2, PHF10, MTNAP1, SMARCE1, PARP1, STING1, RNASEL, ADAMTSL3, GINS3, GSK3B, CHRNA2, PTBP1, MIER2, C1R, IFT22, AK3, DAZAP1, SKIC3, CHTF8, C1GALT1C1, LUC7L, BCLAF3, CDK2, MAP2K5, ING2, RNF103, TAB1, BCLAF1, FAM149B1, CHTOP, HEATR6, CDKL4, C8orf82, USP10, RNF128, PGGHG, ARID5B, CTH, KIF18A, KLHL2, POLQ, TBC1D14, BTD, CKAP5, PKN2, CA5B, CCDC18, TOR1AIP2, SERPINA1, USP5, WT1, PHLPP2, ITGA9, TRAPPC4, RAB14, RNFT2, HSCB, SPSB3, COBLL1, RXRB, TIMP1, KNSTRN, LARGE1, CARD11, LSM2, HUS1, CCDC51, MYL12B, RUVBL2, OCRL, SNRNP40, TMTC1, KIF23, LDB3, RBM19, TADA1, ZNF576, NKAPD1, HSD3B1, TRAF4, PTPMT1, RLF, NR2C1, COPS6, RPS26, COQ10A, DCAF10, RBM26, ZNF454, PYGB, ZSCAN2, NUFIP1, TSPAN2, PRP4K, TIMP2, RAD21, RAB27B, TM7SF3, MLLT3, UBXN6, DDX46, NOB1, PTGR1, CENPU, PCED1B, CLDN12, IPO4, A2M, HNRNPA0, PDZD8, LCMT1, RBM15B, ITFG1, CEP68, C2orf68, MYOC, BKGD, KIF15, DENND6B, NBR1, CD1D, BZW1, SPIN1, NPY5R, HINFP, WASHC3, ZXDC, WBP4, CANX, NOL3, PCGF2, AGAP3, TRIM41, DYNC1LI2, KNTC1, EXOSC2, UBL3, CLP1, TBC1D15, FNBP4, H3C4, ATF4, SKI, BLOC1S1, ACTR3, ITGB3BP, H2BC5, DNAJC27, USP12, CERS2, SLC25A37, KCNMA1, UBXN4, NDUFA8, TMEM141, MLH1, RASSF3, PHF2, KLF6, LAS1L, PATL1, MSANTD2, TCEA2, NAA35, PHOSPHO2, MRFAP1, TIGD1, FDX1, OTUD4, LRRCC1, IFI6, TMEM64, IMMT, NUP88, TCERG1, CREBL2, TMEM39B, FDXR, ISG15, TRUB1, SCARA5, H3C7, RETREG3, PPP1R1A, DEFB112, MBLAC1, NAPB, PLEK, RSRC2, KIF20B, CD2AP, SP110, UGP2, DHX32, IFIT1, RACGAP1, MRPL39, MERTK, CACTIN, SLC35B2, ZBTB17, ZNF354A, SNRNP70, PNN, GNGT2, QSOX1, SGO2, FNBP1L, RBKS, ATP6AP1, OXT, TCF21, RNF2, GADD45GIP1, SLITRK1, MPHOSPH8, UBAC2, GCLM, UFSP2, COX18, MXRA8, ING4, TRAM2, BUD13, PIAS3, FGF7, FANCD2, GATA6, EEA1, PCSK1, DHX57, CCNL1, DLGAP5, TMEM176B, CHP1, MGP, WBP11, TRMT10A, PRPF38A, ZNF106, DRAM1, DGCR8, RMDN2, OPHN1, OXSR1, CFI, RIN2, CLEC3B, ARFGEF1, MX2, PUS1, ANKRD50, CCL26, KMT5C, RARRES1, MMP15, C1S, POLA1, SDF4, SIRAL2, TCAF1, ZNF318, RIT1, UBP1, MOSPD1, SNRNP25, MAP3K5, PALS1, ECT2, TOP3A, PCID2, SMARCC1, CHST14, SPP1, NUP153, NEK9, AP4E1, COIL, DPT, TOB1, RPS6, ABLIM1, EFNB3, PCBP4, DCHS1, RNF8, PPP4R3A, BRPF1, WDR20, DUSP12, COX19, APEH, RBM23, MBTPS2, ADH5, PHKA2, MAPK3, SART3, SLC30A4, TBX3, WDR11, ETNK1, EIF4G2, KRTCAP2, GTF3C3, HNRNPH1, YWHAZ, NUP50, CD109, HGSNAT, RPL12, LOX, STX5, RINT1, AKAP8L, FBP1, HOXC9, SELENOT, RNF20, MRPS22, APBB3, ZBTB7B, ZNF646, PLPP1, ZNF207, NSRP1, SYNGR1, G3BP2, SETD7, TMEM51, YPEL1, EXD3, UBE2C, DDX19B, GTF3C6, SCAND1, SMAD3, IQGAP2, TAF6L, PARP16, KNL1, ADNP2, GLE1, THOC1, PLOD2, EFCAB7, ARHGEF39, ST6GAL1, METTL9, CRYBB1, PECR, ERICH1, ABI2, MSRB3, LMBR1, F13A1, POLDIP3, NPY1R, ECHS1, DNMT3A, CEP95, COL27A1, KHDC4, LOXL4, WRAP53, RAB1A, MGARP, CNPY3, MBIP, DHX36, ATF2, CCAR1, NUDT12, MRPL42, RTN3, ERCC1, AKT2, ISM1, CCHCR1, CYP11A1, TESK2, CHML, CENPE, PLA2G7, SNRPA, NCKAP5L, DCP2, SFPQ, FGF12, HADHA, CASK, MKNK2, LRCH3, CAMK1, MNS1, EMB, GPBP1, PSMC4, CKS2, MAP4K3, CANT1, CHD1L, FAM76B
